Paper: PMC11167905 (part 2 of 2)
Gene lists read by software from the paper's tables and supplementary files (Rummagene). Names were converted to human gene symbols, whatever the organism studied; row order is not kept.

Column: 10194_2024_1805_MOESM1_ESM.xlsx-S6-Unnamed_1
Genes (2008): A1BG, AADAT, ABAT, ABCA1, ABCA13, ABCA2, ABCA3, ABCA4, ABCA7, ABCB6, ABCB8, ABCC1, ABCC11, ABCC2, ABCC3, ABCC4, ABCC5, ABCC6, ABCC8, ABCC9, ABCG2, ABHD12, ABL2, ACACA, ACE, ACHE, ACKR1, ACKR2, ACKR5, ACLY, ACP1, ACP3, ACP5, ACP6, ACR, ACVR1B, ADA, ADA2, ADAM10, ADAM17, ADAM23, ADAM33, ADAM8, ADAMTS1, ADAMTS10, ADAMTS13, ADAMTS14, ADAMTS16, ADAMTS2, ADAMTS20, ADAMTS5, ADAMTS9, ADAMTSL1, ADAMTSL3, ADCY1, ADCYAP1R1, ADGRE2, ADH1B, ADH1C, ADH5, ADH6, ADHFE1, ADK, ADORA2B, ADORA3, ADRA1A, ADRA2B, ADRB1, ADRB2, AEBP1, AGA, AGGF1, AGPAT2, AGR2, AGRN, AGRP, AGT, AKR1B10, AKR1C1, AKR1C2, AKT1, AKT2, AKT3, ALCAM, ALDH1A1, ALDH1B1, ALDH1L1, ALDH1L2, ALDH2, ALDH4A1, ALDH5A1, ALDH6A1, ALDH7A1, ALDH9A1, ALOX12B, ALOX15B, ALOX5, ALOX5AP, ALPL, AMBN, AMH, AMPD1, AMY1B, AMY2B, ANG, ANGPT1, ANGPT4, ANGPTL1, ANGPTL2, ANGPTL4, ANGPTL7, ANXA1, ANXA2, AOAH, APAF1, APH1B, APLNR, APLP1, APOB, APOBEC3G, APOC1, APOC2, APOD, APOL1, AQP1, AREG, ARNT, ARSA, ARSI, ASIC3, ASIP, ATF1, ATG4B, ATIC, ATM, ATP12A, ATP1A4, ATP1B1, ATP1B2, ATP1B3, ATP2A3, ATP2C1, ATP2C2, ATP4A, ATP7B, ATRAID, AURKB, AURKC, AXL, AZGP1, AZIN1, BACE1, BAMBI, BCAN, BCAT1, BCHE, BCL2L10, BCL2L2, BDKRB2, BDNF, BGLAP, BHMT2, BICD1, BIRC2, BLK, BLM, BMP1, BMP2K, BMP4, BMP8B, BMPR1A, BMPR2, BOC, BOLA1, BOLA3, BPHL, BPIFB4, BPIFC, BPNT1, BRD3, BRPF3, BRSK2, BST1, BST2, BTD, BTNL8, C16orf89, C1QA, C1QB, C1QC, C1QL2, C1QTNF6, C1QTNF9B, C1R, C5AR1, C6orf120, C7, C8B, CA11, CA13, CA3, CA4, CA5A, CA6, CA8, CACNA1H, CACNA1I, CACNA1S, CACNB2, CACNB4, CACNG2, CACNG3, CACNG4, CACNG5, CACNG6, CADM3, CALCB, CALCR, CALR, CALU, CAMK1, CAMK2A, CAMK2B, CAMK2D, CAMK4, CAMKK1, CAMKK2, CAPN1, CAPN2, CAPZA1, CAPZA2, CARM1, CARTPT, CASP3, CASP6, CASP7, CASP8, CASP9, CASQ2, CASR, CAT, CBLN1, CBR1, CBR3, CCDC3, CCK, CCKBR, CCL13, CCL2, CCL24, CCL25, CCL3L3, CCL4L1, CCN2, CCN4, CCN5, CCN6, CCNA2, CCNB2, CCND3, CCNE1, CCNE2, CCR8, CCRL2, CD109, CD151, CD164, CD177, CD1D, CD200, CD200R1, CD207, CD226, CD244, CD247, CD276, CD300A, CD300LF, CD300LG, CD302, CD320, CD33, CD36, CD37, CD38, CD4, CD40, CD46, CD5, CD52, CD53, CD55, CD58, CD59, CD6, CD70, CD72, CD80, CD81, CD82, CD83, CD8A, CD9, CD93, CDA, CDC25A, CDC25B, CDC42, CDC42BPA, CDC42BPG, CDC7, CDCP1, CDH1, CDH13, CDH3, CDK1, CDK10, CDK11A, CDK17, CDK18, CDK19, CDK3, CDK6, CDK7, CDK9, CDKL3, CDKL4, CDKN1A, CEL, CELA1, CELSR1, CELSR2, CER1, CES1, CES2, CETP, CFH, CFHR1, CFHR4, CFTR, CGB2, CGB5, CGREF1, CHGA, CHGB, CHI3L2, CHID1, CHIT1, CHL1, CHRD, CHRDL2, CHRFAM7A, CHRM5, CHRNA4, CHRNA5, CHRNB1, CHRNB2, CHRNB4, CHRND, CHRNE, CHST10, CHST12, CHST2, CHST3, CHST6, CHST8, CHST9, CHSY1, CHUK, CILP, CLCA2, CLCA4, CLCN2, CLCN3, CLCNKA, CLDN18, CLEC10A, CLEC11A, CLEC3A, CLEC3B, CLEC4C, CLEC4M, CLK1, CLK4, CLPS, CLUL1, CMKLR1, CNDP1, CNGA1, CNGA3, CNGB1, CNR1, COCH, COL11A1, COL12A1, COL13A1, COL14A1, COL16A1, COL18A1, COL20A1, COL21A1, COL22A1, COL23A1, COL27A1, COL28A1, COL2A1, COL4A2, COL4A3, COL5A1, COL5A2, COL5A3, COL6A1, COL6A2, COL9A1, COL9A3, COMT, COPA, COQ8A, COQ8B, CORT, CP, CPA2, CPA4, CPAMD8, CPB1, CPE, CPQ, CPT1A, CPT1B, CPT2, CPXM1, CR1, CRB1, CRELD2, CRHR2, CRISP3, CRLF1, CRTAC1, CRTAP, CRY2, CSF2RB, CSH2, CSNK1E, CSNK1G1, CSNK1G3, CSPG5, CST3, CST6, CTBS, CTHRC1, CTRB2, CTSB, CTSC, CTSD, CTSF, CTSH, CTSS, CTSW, CTSZ, CXADR, CXCL11, CXCL14, CXCL16, CXCL5, CXCR5, CYB5D2, CYB5R3, CYP11A1, CYP1A1, CYP1B1, CYP20A1, CYP26A1, CYP26B1, CYP26C1, CYP2A6, CYP2A7, CYP2E1, CYP2J2, CYP2U1, CYP3A4, CYP3A43, CYP3A5, CYP46A1, CYP4A11, CYP4A22, CYP4B1, CYP4F12, CYP4F2, CYP4F3, CYP4F8, CYP4V2, CYP4X1, CYP4Z1, CYP51A1, CYP8B1, DAGLA, DAGLB, DAPK3, DCK, DCLK2, DCLK3, DCN, DCPS, DCT, DDC, DDO, DDOST, DEAF1, DEFA1, DEFA3, DEFA5, DEFA6, DEFB1, DEFB127, DERL1, DGCR6, DHCR7, DHFR, DHFR2, DHODH, DHRS1, DHRS12, DHRS13, DHRS3, DHRS4, DHRS4L2, DHRS7, DKK1, DKK3, DKKL1, DLD, DMBT1, DMKN, DMPK, DNAJA1, DNAJB11, DNASE1, DNASE1L3, DNMT3A, DNMT3B, DPEP1, DPP10, DPP4, DPP7, DPT, DPYD, DRAXIN, DRD1, DRD4, DRD5, DST, DSTYK, DUSP3, DUT, DYRK1A, EBI3, EBPL, ECE1, EDEM2, EDN3, EEF2K, EFEMP1, EFNA1, EGF, EGFR, EGLN1, EGLN3, EIF2AK1, EIF2AK3, EIF2AK4, EIF4A1, EIF4H, ELAVL1, EMID1, EMILIN2, ENAM, ENGASE, ENPP1, ENPP3, ENPP5, ENTPD6, EPHA1, EPHA10, EPHA3, EPHA4, EPHA5, EPHA7, EPHA8, EPHB2, EPHB4, EPHB6, EPHX1, EPHX2, EPOR, ERBB3, ERBIN, ERCC5, ERN1, ERP29, ERP44, ESR1, ESR2, ESRRB, EXTL2, EYS, F11, F11R, F2RL1, F3, F5, F7, FAAH, FABP1, FAM20C, FAM3C, FAP, FARS2, FAS, FASN, FAT1, FAT3, FBLN1, FBLN2, FBLN7, FBN1, FBN2, FBN3, FBP1, FCER2, FCGBP, FCGR1A, FCGR2A, FCGR2B, FCGR3A, FCGRT, FCN2, FCRL2, FCRL5, FCRL6, FDFT1, FER, FFAR1, FFAR4, FGF10, FGF17, FGF2, FGF20, FGF23, FGF5, FGF7, FGFBP1, FGFBP3, FGFR1, FGFR4, FGFRL1, FGL1, FGL2, FIBIN, FJX1, FKBP11, FKBP15, FKBP1A, FKBP1B, FKBP9, FKRP, FKTN, FLRT1, FLRT2, FLT3, FMO2, FMO3, FMO4, FMO5, FMOD, FNTA, FOLH1, FPR1, FPR2, FPR3, FREM1, FREM3, FRK, FRZB, FSHB, FSHR, FSTL4, FSTL5, FURIN, FXYD2, FYN, FZD10, FZD3, FZD4, FZD9, GABRA1, GABRA4, GABRA6, GABRB2, GABRB3, GABRG2, GABRP, GABRR1, GABRR2, GAK, GAL, GALC, GALK1, GALNS, GALNT1, GALR1, GANAB, GANC, GAPDH, GAS6, GBA1, GBA2, GCK, GCLC, GDF10, GDF15, GDF6, GDF7, GDF9, GFM1, GFM2, GFOD2, GFPT1, GFRA3, GFRA4, GGCX, GGH, GGPS1, GGT5, GHR, GHRH, GIPR, GLB1, GLO1, GLP2R, GLRA3, GLRB, GMNN, GNAS, GNLY, GNPTG, GNRHR, GNS, GP1BA, GP1BB, GP5, GPC1, GPC2, GPC5, GPC6, GPD2, GPLD1, GPNMB, GPR12, GPR151, GPR153, GPR160, GPR161, GPR162, GPR176, GPR26, GPR27, GPR3, GPR35, GPR37, GPR52, GPR6, GPR61, GPR63, GPR65, GPR68, GPR75, GPR83, GPX1, GPX2, GPX3, GPX4, GPX7, GREM2, GRIK4, GRIN2A, GRK3, GRK4, GRK5, GRK7, GRM4, GRM6, GRM8, GRN, GRP, GSK3B, GSN, GSR, GSS, GSTA1, GSTA4, GSTCD, GSTM1, GSTM2, GSTM3, GSTM4, GSTO1, GSTO2, GSTP1, GSTT1, GSTT2B, GSTZ1, GUCY1A1, GUCY1B1, GUCY2C, GUCY2D, GYPC, GYPE, H1-0, H3-3A, H3C1, H3C14, H3C15, H3C4, H3C6, H4C11, H4C14, H4C16, H4C2, H4C3, H4C4, H4C6, H4C8, H6PD, HABP4, HAGH, HAPLN4, HASPIN, HBEGF, HCAR3, HCN3, HCRTR2, HDAC10, HDAC2, HDC, HDGF, HEPHL1, HFE, HGF, HGFAC, HHIP, HIF1A, HILPDA, HIPK1, HKDC1, HLA-B, HLCS, HMGCR, HMMR, HMOX1, HNF4A, HNF4G, HPGD, HPGDS, HPSE, HPSE2, HPX, HRAS, HRH1, HRH4, HS3ST1, HSD11B2, HSD17B1, HSD17B11, HSD17B14, HSD17B3, HSD17B7, HSP90AB1, HSP90B1, HSPA5, HSPD1, HSPH1, HTR1B, HTR1D, HTR1F, HTR2B, HTR3A, HTR3B, HTR3C, HTR4, HTR5A, HTRA1, HTRA3, HYAL1, HYAL3, IAPP, IARS1, IBSP, ICAM2, ICAM3, ICMT, ICOSLG, IFI30, IFNA21, IFNAR1, IFNAR2, IFNB1, IFNGR1, IFNGR2, IFNK, IFNL2, IFNW1, IGF2, IGFALS, IGFBP2, IGFBP4, IGFBP7, IGFL1, IHH, IK, IKBKE, IL10RA, IL10RB, IL11RA, IL12A, IL12RB1, IL15RA, IL17RB, IL17RC, IL18BP, IL18R1, IL1A, IL1R1, IL20RA, IL21R, IL23A, IL2RA, IL31RA, IL32, IL33, IL33R, IL34, IL36G, IL36R, IL37, IL4R, IL5, IL6ST, IL7, IMPA1, IMPDH1, IMPG1, IMPG2, INHA, INHBB, INS-IGF2, INSL3, INSL5, IRAK2, IRAK3, ISLR2, ITGA2, ITGA3, ITGA4, ITGA7, ITGA8, ITGA9, ITGAD, ITGAV, ITGB1, ITGB2, ITGB3, ITGB4, ITGB6, ITGB7, ITIH3, ITIH5, ITK, ITPR1, ITPR2, ITPR3, JAK3, JAM3, KARS1, KAT2B, KAZALD1, KBTBD11, KBTBD12, KBTBD7, KCNA1, KCNA10, KCNA5, KCNA6, KCNB2, KCNC1, KCNC4, KCNE1, KCNF1, KCNG3, KCNG4, KCNH5, KCNJ1, KCNJ10, KCNJ12, KCNJ14, KCNJ2, KCNJ3, KCNJ4, KCNJ5, KCNJ9, KCNK15, KCNK16, KCNK17, KCNK2, KCNK3, KCNK4, KCNK5, KCNN3, KCNN4, KCNQ2, KCNQ3, KCNS1, KCNS3, KCNT1, KCNT2, KCNV2, KDM1A, KDR, KDSR, KERA, KIF11, KISS1R, KITLG, KL, KLHL1, KLHL2, KLHL21, KLHL22, KLHL23, KLHL24, KLHL25, KLHL26, KLHL27, KLHL28, KLHL29, KLHL3, KLHL35, KLHL36, KLHL5, KLHL6, KLHL7, KLHL8, KLHL9, KLK10, KLK2, KLK5, KLK6, KLK7, KLK8, KLKB1, KLRC2, KLRD1, KLRK1, KMO, KNG1, KRT18, KRT19, KRT8, KYNU, L3MBTL1, LAMA1, LAMA5, LAMB3, LAMC2, LAMC3, LAMP1, LAP3, LARS1, LATS1, LATS2, LCN8, LCN9, LCT, LCTL, LEFTY1, LEFTY2, LEP, LEPR, LGALS1, LGALS3, LGALS7, LGALS7B, LGALS8, LGALS9, LGMN, LGR5, LGR6, LHCGR, LIFR, LIG1, LIMK1, LIMK2, LINGO1, LIPA, LIPC, LIPG, LIPI, LMAN1, LMCD1, LMTK1, LMTK2, LNPEP, LOXL2, LPA, LPAR1, LPAR3, LPL, LRIT2, LRP8, LRPAP1, LRRC17, LRRC4B, LRRK1, LRRK2, LRRN1, LSS, LTA4H, LTBP1, LTBP4, LTBR, LTF, LY6D, LY86, LY9, LYN, LYPD5, LYPD6, LYZ, LYZL4, MADCAM1, MAMDC2, MAN2B1, MANF, MAP2K1, MAP2K2, MAP2K3, MAP2K4, MAP2K5, MAP2K7, MAP3K1, MAP3K10, MAP3K11, MAP3K2, MAP3K4, MAP3K5, MAP3K6, MAP3K7, MAP3K9, MAP4K2, MAP4K3, MAP4K4, MAP4K5, MAPK11, MAPK12, MAPK13, MAPK14, MAPK15, MAPK4, MAPK8, MAPK9, MAPKAPK2, MAPKAPK5, MARK1, MARK3, MAS1, MASP1, MAST1, MAST3, MAT1A, MATK, MATN2, MATN3, MBNL1, MBTPS1, MC1R, MC2R, MC4R, MC5R, MCAM, MCHR1, MCHR2, MCOLN1, MCOLN2, MCOLN3, ME1, MELTF, MEPE, MERTK, METAP2, MFAP2, MFGE8, MFNG, MGAT4A, MGLL, MGMT, MGST1, MGST2, MGST3, MIA, MITF, MKNK1, MLYCD, MMP1, MMP11, MMP17, MMP21, MMP24, MMP25, MMP28, MMP3, MMP7, MMRN1, MMRN2, MOK, MPI, MPZL3, MR1, MRC1, MRC2, MRGPRE, MRGPRF, MRGPRX3, MSMP, MSR1, MTAP, MTCL2, MTOR, MTTP, MUC13, MUC15, MUC4, MUC5AC, MUC5B, MUC6, MUC7, MUCL1, MUSK, MYDGF, MYLK2, MYLK3, MYLK4, NAAA, NAALAD2, NAE1, NAGLU, NAMPT, NAT2, NAXE, NBL1, NCAN, NCEH1, NCOR2, NDNF, NECTIN2, NECTIN3, NEK1, NEK10, NEK11, NEK2, NEK3, NEK4, NEK6, NEK7, NELL2, NFKBIA, NGFR, NID1, NID2, NISCH, NKTR, NLGN2, NLRP3, NMBR, NMU, NMUR1, NOD1, NOD2, NODAL, NOS1, NOS2, NOS3, NOTUM, NOX5, NPC1, NPFFR1, NPFFR2, NPM1, NPNT, NPPA, NPSR1, NPTX2, NPY, NPY1R, NPY5R, NQO1, NQO2, NR1D2, NR1H2, NR1H3, NR1I2, NR2C2, NR5A2, NRG4, NRTN, NT5E, NTM, NTN1, NTN4, NTRK1, NTRK2, NTSR1, NTSR2, NUAK1, NUCB1, NUP210, NXPE1, OBP2A, OBP2B, OBSCN, OCLN, OGN, OLFM2, OLFM3, OLFM4, OLFML2A, OLFML3, OLR1, OMG, OPN1SW, OPN3, OPN4, OPN5, OPRK1, OPRL1, OPRM1, OR10A5, OR13J1, OR1A1, OR1C1, OR1D2, OR1J1, OR1J2, OR2T10, OR2T29, OR51C1, OR51E1, OR51E2, OR52M1, OSTN, OTOA, OTOG, OTOR, OTOS, OVGP1, OXER1, OXGR1, OXTR, P2RX1, P2RX2, P2RX4, P2RX5, P2RX6, P2RX7, P2RY1, P2RY12, P2RY2, P2RY6, P4HA1, P4HB, P4HTM, PADI1, PAK1, PAK2, PAK6, PAMR1, PAOX, PAPPA2, PARP1, PARP2, PARP3, PARP4, PASK, PATE2, PCDH15, PCDHA2, PCK1, PCOLCE2, PCSK1, PCSK2, PCSK5, PCSK7, PCSK9, PCYOX1, PCYOX1L, PDCD1LG2, PDCD4, PDE1B, PDE1C, PDE2A, PDE3A, PDE3B, PDE4C, PDE5A, PDE6B, PDE6C, PDE6D, PDE7B, PDE9A, PDF, PDGFB, PDGFRA, PDGFRL, PDIA3, PDPK1, PDYN, PEAK1, PEBP4, PF4, PF4V1, PGA3, PGA4, PGD, PHOSPHO1, PI15, PI16, PIGK, PIGT, PIK3C2G, PIK3CD, PIK3CG, PIN1, PINK1, PIP4K2C, PIP5K1A, PKD2, PKD2L1, PKN1, PLA2G12A, PLA2G15, PLA2G2F, PLA2G4A, PLA2G4B, PLA2G5, PLA2R1, PLAA, PLAU, PLAUR, PLBD1, PLCG2, PLD1, PLD2, PLEK, PLG, PLGLB1, PLIN2, PLK2, PLOD1, PLSCR1, PLTP, PLXNB1, PMP22, PNLIPRP1, PNLIPRP2, PNMT, PNP, POGLUT1, POLE, POMC, PON1, PON3, POR, POSTN, PPARD, PPAT, PPIC, PPID, PPIE, PPIF, PPIG, PPIL1, PPIL2, PPIL3, PPIL6, PPOX, PPP3CA, PPP5C, PPT1, PPWD1, PRADC1, PRAP1, PRCP, PRELP, PRG4, PRIMA1, PRKAA2, PRKAB1, PRKCA, PRKCB, PRKCD, PRKCG, PRKCQ, PRKCSH, PRKD2, PRKD3, PRKG1, PRKG2, PRLHR, PRLR, PRMT3, PRNP, PROC, PROCR, PROK1, PROKR2, PROM1, PROS1, PRP4K, PRPF4, PRSS3, PRSS36, PSAP, PSCA, PSEN2, PSG1, PSMA2, PSMA4, PSMB5, PSMB6, PSMB7, PSMG3, PTAFR, PTGDR, PTGDR2, PTGER2, PTGER3, PTGES, PTGFR, PTGFRN, PTH1R, PTH2R, PTHLH, PTK2, PTK6, PTK7, PTN, PTPN1, PTPN12, PTPN13, PTPN2, PTPN7, PTPRA, PTPRF, PTPRJ, PTPRS, PTX3, PVR, PYGL, PYGM, QPCT, QRFPR, QSOX1, QSOX2, RAF1, RAMP3, RASGRP3, RB1, RBP4, REG3A, RELT, REN, RESP18, RET, REV3L, RGR, RGS12, RGS4, RHCE, RHD, RHO, RIOK1, RIOK3, RIPK1, RIPK2, RIPK3, RIPK4, RLN1, RNASE2, RNASE4, RNASE6, RNASEH1, RNASET2, RNLS, RNPEP, ROCK1, ROR2, RORA, ROS1, RPN1, RPS6KA2, RPS6KA4, RPS6KL1, RRH, RRM2B, RSPO1, RSPO2, RSPO3, RSPO4, RXFP1, RXFP2, RXRB, RXRG, RYR3, S100A12, S100A13, S100A8, S100A9, S100B, S1PR2, S1PR3, S1PR5, SBK1, SBK3, SCARB1, SCD5, SCG5, SCGB1D2, SCGB3A1, SCN1B, SCN2A, SCN2B, SCN3B, SCNN1D, SCP2, SCPEP1, SCRG1, SCT, SCTR, SCUBE1, SDC1, SDC4, SECTM1, SELENOP, SELL, SELP, SEMA3C, SEMA3D, SEMA3F, SEMA4D, SEMA7A, SENP6, SENP7, SERPINA1, SERPINA5, SERPINA6, SERPINB1, SERPINB10, SERPINB11, SERPINB2, SERPINB6, SERPINB8, SERPINB9, SERPINC1, SERPIND1, SERPINE1, SERPINE2, SERPINE3, SERPINF1, SERPINF2, SERPING1, SFRP1, SFRP2, SFRP5, SFTPA2, SFTPB, SFTPD, SGK1, SGK2, SGSH, SHBG, SHH, SHISA2, SIAE, SIDT2, SIGLEC10, SIGLEC11, SIGLEC12, SIGLEC5, SIGLEC6, SIGLEC7, SIGMAR1, SIRPA, SIRPB1, SIRPG, SIRT1, SIRT3, SLAMF8, SLC12A5, SLC12A6, SLC12A9, SLC13A3, SLC18A1, SLC18A2, SLC19A1, SLC1A1, SLC1A6, SLC1A7, SLC22A10, SLC22A13, SLC22A14, SLC22A3, SLC22A31, SLC22A5, SLC22A6, SLC22A9, SLC27A1, SLC27A4, SLC28A2, SLC29A1, SLC29A2, SLC29A3, SLC2A5, SLC40A1, SLC47A2, SLC4A3, SLC5A1, SLC5A3, SLC5A4, SLC5A6, SLC5A7, SLC5A9, SLC67A1, SLC6A15, SLC6A17, SLC6A5, SLC6A7, SLC7A7, SLC7A8, SLC9A3, SLCO1A2, SLCO1C1, SLCO2A1, SLCO2B1, SLIT1, SLIT2, SLIT3, SLPI, SMOC2, SMPD1, SMPDL3A, SMPDL3B, SNAP29, SNRK, SOAT2, SOD1, SOD2, SOD3, SORD, SOST, SOSTDC1, SPARC, SPARCL1, SPEG, SPHK1, SPINK5, SPINT2, SPN, SPOCK1, SPOCK3, SPON2, SPX, SQLE, SRD5A1, SRD5A3, SREBF2, SRGN, SRM, SRPK1, SRPK2, SSTR1, SSTR2, SSTR3, SSTR4, SSTR5, ST3GAL1, ST3GAL4, ST6GAL1, STAT5B, STAT6, STEAP1, STIM2, STK17A, STK17B, STK24, STK32A, STK32B, STK32C, STK35, STK38L, STK39, STK4, STKLD1, STX1A, STYK1, SULF1, SULT1A1, SULT1A3, SULT1C2, SULT2B1, SULT4A1, SUMF1, SV2A, SV2B, SV2C, TAB1, TACR3, TAF1A, TAFA4, TAOK2, TAPBPL, TDO2, TDP1, TEC, TECTA, TEK, TESK1, TESK2, TEX14, TFPI, TFRC, TGFA, TGFB3, TGM1, TH, THBS2, THBS4, THNSL2, THPO, THRA, THSD1, THY1, TIE1, TIMP2, TIMP4, TINAG, TINAGL1, TK2, TLL1, TLL2, TLR1, TLR10, TLR2, TLR3, TLR4, TLR6, TM2D1, TM4SF1, TMEM25, TMEM9B, TNFRSF10A, TNFRSF10D, TNFRSF11A, TNFRSF11B, TNFRSF12A, TNFRSF13C, TNFRSF14, TNFRSF17, TNFRSF19, TNFRSF25, TNFRSF4, TNFSF10, TNFSF13, TNFSF15, TNFSF4, TNK1, TNK2, TNKS, TNN, TNNC1, TNNI3K, TNNT2, TOP1, TOP1MT, TOP2B, TPBG, TPCN1, TPCN2, TPH2, TPMT, TPO, TPSAB1, TPSD1, TREM1, TRIB3, TRPA1, TRPC1, TRPC3, TRPM2, TRPM3, TRPM4, TRPM6, TRPM7, TRPV1, TRPV2, TRPV3, TRPV5, TRPV6, TSG101, TSPO, TSSK6, TTL, TTN, TUB, TUBA1A, TUBA1C, TUBA3D, TUBA8, TUBB1, TUBB2A, TUBB2B, TUBB3, TUBB4A, TUBB6, TUBB8, TUBG2, TUFT1, TULP2, TULP3, TWSG1, TXK, TXN, TXNRD1, TXNRD2, TXNRD3, TYK2, TYMP, UBA6, UCHL1, UCHL3, UCN3, UGGT1, UGT2B17, UGT2B4, UGT2B7, ULBP1, ULBP2, ULK2, UPK3A, UPP1, USP47, UTS2B, UTS2R, VAMP1, VAMP2, VAMP8, VASH1, VASN, VCAM1, VCL, VEGFB, VIM, VIP, VIPR1, VIPR2, VIT, VKORC1, VKORC1L1, VRK1, VSIG2, VSIR, VWA2, VWC2, VWF, WDR1, WDR5, WEE1, WFIKKN1, WFIKKN2, WNK2, WNT10B, WNT11, WNT16, WNT2, WNT2B, WNT3, WNT4, WNT5A, WNT5B, WNT7A, WNT7B, WNT8A, WNT8B, WT1, XBP1, XCL2, XYLT1, YES1, YWHAG, ZAP70, ZP3
